Source: Rummagene, which extracts columns of genes from supplementary tables. Genes are given as human symbols even where the study used another organism, and not in the table's order.

Genes (41): CCL1, CCL11, CCL13, CCL15, CCL17, CCL19, CCL2, CCL20, CCL21, CCL22, CCL23, CCL24, CCL25, CCL26, CCL27, CCL3, CCL7, CCL8, CSF2, CSF3, CX3CL1, CXCL1, CXCL10, CXCL11, CXCL12, CXCL13, CXCL16, CXCL2, CXCL5, CXCL6, CXCL8, CXCL9, HGF, IL10, IL16, IL2, IL4, IL6, KITLG, MIF, PECAM1
Column: oncotarget-07-61336-s003.xlsx-Ascites-ID; oncotarget-07-61336-s003.xlsx-Serum-ID
Caption: human blood serum (n=23) and ascites (n=20) from 28 HGSC patients using multiplexed immunoassays (**Supplementary Table S2**)

Paper: PMC5308655
